Paper: PMC5223150
Source: Rummagene, which extracts columns of genes from supplementary tables. Genes are given as human symbols even where the study used another organism, and not in the table's order.

Column: bcj2016115a.nxml--Parameter
Caption: specific for pAML, whereas only four mutations—EZH2, BCOR, SF3B1 and ASXL1—were specific for sAML (**Table 2**)  Multivariate logistic regression analysis comparing primary to secondary AMLAge (⩽60 vs >60)Cytogenetic analysis (normal karyotype vs others)WBC (⩽15 000 vs >15 000)FLT3NPM1DNMT3AEZH2BCORSF3B1ASXL1
Genes (7): ASXL1 BCOR DNMT3A EZH2 FLT3 NPM1 SF3B1

Column: bcj2016115x1.docx-0-Gene; bcj2016115x1.docx-9-Gene
Caption: Click here for additional data file
Genes (41): ADGRV1 APC ASXL1 BCOR BCORL1 CBL CDH23 CEBPA CUX1 DDX41 DHX29 DNMT3A ETV6 EZH2 FLT3 GATA2 IDH1 IDH2 JAK2 KDM6A KIT KRAS MECOM NF1 NPM1 NRAS PHF6 PRPF8 PTPN11 RAD21 RUNX1 SETBP1 SF3B1 SMC3 STAG2 SUZ12 TET2 TP53 U2AF1 WT1 ZRSR2

Column: bcj2016115x1.docx-1-Gene; bcj2016115x1.docx-11-Gene
Caption: Click here for additional data file
Genes (32): ADGRV1 APC ASXL1 BCOR BCORL1 CBL CEBPA CUX1 DNMT3A ETV6 EZH2 FLT3 IDH1 IDH2 JAK2 KDM6A MECOM NF1 NPM1 NRAS PHF6 PTPN11 RAD21 RUNX1 SETBP1 SF3B1 SMC3 STAG2 SUZ12 TET2 U2AF1 WT1

Column: bcj2016115x1.docx-2-Gene
Caption: Click here for additional data file
Genes (34): ADGRV1 APC ASXL1 BCOR BCORL1 CBL CUX1 DHX29 ETV6 EZH2 GATA2 IDH1 IDH2 JAK2 KDM6A KIT KRAS MECOM NF1 NRAS PHF6 PRPF8 PTPN11 RAD21 RUNX1 SETBP1 SF3B1 SMC3 STAG2 SUZ12 TET2 TP53 U2AF1 ZRSR2

Column: bcj2016115x1.docx-3-Gene
Caption: Click here for additional data file
Genes (11): BCOR DNMT3A JAK2 KRAS NF1 PHF6 PRPF8 RUNX1 TET2 TP53 ZRSR2

Column: bcj2016115x1.docx-4-Gene
Caption: Click here for additional data file
Genes (6): DNMT3A EZH2 FLT3 KRAS SF3B1 U2AF1

Column: bcj2016115x1.docx-5-Gene
Caption: Click here for additional data file
Genes (24): ASXL1 BCOR BCORL1 CBL CUX1 DNMT3A FLT3 GATA2 IDH1 IDH2 KRAS NF1 NPM1 NRAS PHF6 PTPN11 RUNX1 SF3B1 STAG2 SUZ12 TET2 TP53 U2AF1 ZRSR2

Column: bcj2016115x1.docx-6-Gene
Caption: Click here for additional data file
Genes (33): ADGRV1 APC ASXL1 CBL CDH23 CEBPA DHX29 DNMT3A EZH2 FLT3 IDH1 IDH2 JAK2 KDM6A KIT KRAS NF1 NPM1 NRAS PHF6 PRPF8 PTPN11 RAD21 RUNX1 SETBP1 SF3B1 SMC3 STAG2 SUZ12 TET2 TP53 U2AF1 WT1

Column: bcj2016115x1.docx-7-Gene
Caption: Click here for additional data file
Genes (28): ADGRV1 APC BCOR CBL CEBPA DNMT3A EZH2 FLT3 IDH1 IDH2 JAK2 KRAS NF1 NPM1 NRAS PHF6 PRPF8 PTPN11 RAD21 RUNX1 SETBP1 SF3B1 SMC3 STAG2 SUZ12 TET2 U2AF1 WT1

Column: bcj2016115x1.docx-8-Gene; bcj2016115x1.docx-18-Gene
Caption: Click here for additional data file
Genes (38): ADGRV1 APC ASXL1 BCOR BCORL1 CBL CUX1 DHX29 DNMT3A ETV6 EZH2 FLT3 GATA2 IDH1 IDH2 JAK2 KDM6A KIT KRAS MECOM NF1 NPM1 NRAS PHF6 PRPF8 PTPN11 RAD21 RUNX1 SETBP1 SF3B1 SMC3 STAG2 SUZ12 TET2 TP53 U2AF1 WT1 ZRSR2

Column: bcj2016115x1.docx-12-Gene
Caption: Click here for additional data file
Genes (39): ADGRV1 APC ASXL1 BCOR BCORL1 CBL CEBPA CUX1 DHX29 DNMT3A ETV6 EZH2 FLT3 GATA2 IDH1 IDH2 JAK2 KDM6A KIT KRAS MECOM NF1 NPM1 NRAS PHF6 PRPF8 PTPN11 RAD21 RUNX1 SETBP1 SF3B1 SMC3 STAG2 SUZ12 TET2 TP53 U2AF1 WT1 ZRSR2

Column: bcj2016115x1.docx-13-Gene
Caption: Click here for additional data file
Genes (13): ASXL1 BCOR DNMT3A JAK2 KRAS NF1 PHF6 PRPF8 RUNX1 TET2 TP53 U2AF1 ZRSR2

Column: bcj2016115x1.docx-14-Gene
Caption: Click here for additional data file
Genes (7): DNMT3A EZH2 FLT3 KRAS SF3B1 SUZ12 U2AF1

Column: bcj2016115x1.docx-15-Gene
Caption: Click here for additional data file
Genes (28): ADGRV1 ASXL1 BCOR BCORL1 CBL CEBPA CUX1 DNMT3A ETV6 FLT3 GATA2 IDH1 IDH2 KRAS NF1 NPM1 NRAS PHF6 PTPN11 RUNX1 SF3B1 STAG2 SUZ12 TET2 TP53 U2AF1 WT1 ZRSR2

Column: bcj2016115x1.docx-16-Gene
Caption: Click here for additional data file
Genes (37): ADGRV1 APC ASXL1 BCOR BCORL1 CBL CDH23 CEBPA DHX29 DNMT3A EZH2 FLT3 IDH1 IDH2 JAK2 KDM6A KIT KRAS MECOM NF1 NPM1 NRAS PHF6 PRPF8 PTPN11 RAD21 RUNX1 SETBP1 SF3B1 SMC3 STAG2 SUZ12 TET2 TP53 U2AF1 WT1 ZRSR2

Column: bcj2016115x1.docx-17-Gene
Caption: Click here for additional data file
Genes (29): ADGRV1 APC ASXL1 BCOR CBL CEBPA DNMT3A EZH2 FLT3 IDH1 IDH2 JAK2 KRAS NF1 NPM1 NRAS PHF6 PRPF8 PTPN11 RAD21 RUNX1 SETBP1 SF3B1 SMC3 STAG2 SUZ12 TET2 U2AF1 WT1
